Paper: PMC10928507
Gene lists read by software from the paper's tables and supplementary files (Rummagene). Names were converted to human gene symbols, whatever the organism studied; row order is not kept.

Column: bvae038.nxml-Table_2-Gene
Genes (11): EPAS1, FH, MAX, NF1, RET, SDHA, SDHB, SDHC, SDHD, TMEM127, VHL

Column: bvae038.nxml-Table_4-Gene; bvae038.nxml-Table_8-Gene
Genes (16): CRYGD, EPAS1, FGFR1, FH, HRAS, IDH1, MAX, NF1, RET, SDHA, SDHAF2, SDHB, SDHC, SDHD, TMEM127, VHL

Column: bvae038.nxml-Table_5-Gene; bvae038.nxml-Table_6-Gene
Genes (15): EPAS1, FGFR1, FH, HRAS, IDH1, MAX, NF1, RET, SDHA, SDHAF2, SDHB, SDHC, SDHD, TMEM127, VHL
